Gene lists read by software from the paper's tables and supplementary files (Rummagene). Names were converted to human gene symbols, whatever the organism studied; row order is not kept.

Genes (5): POMC, TES, ASAH1, CS, ERMAP
Column: fpsyg-16-1614109.nxml-Table_4-Constructs

Paper: PMC12549619
